Paper: PMC10520540 (part 1 of 3)
Gene lists read by software from the paper's tables and supplementary files (Rummagene). Names were converted to human gene symbols, whatever the organism studied; row order is not kept.

Column: mmc7.xlsx-seurat_sel3_edited_markers-Table_S6_related_to_Figure_6_Differentially_expressed_genes_per_cluster_C0-19_3_844_DEGs
Caption: selected lineage gene markers among the 3,844 DEGs (Figure 6C). Analysis of cluster-specific signatures (**Table S6**)  Table S6. Single-cell transcriptional profiling of 37,092 HSPCs isolated from mice at week-3 after grafting, related to Figure 6Distribution of 3,844 differentially expressed genes (DEGs) across 20 clusters identified by graph-based Louvain clustering (C1-20)
Genes (1522): PNMT, DTYMK, SLBP, BNIP3L, ITGB7, EPB41L2, ZNF217, PRG2, SLC4A1, MFGE8, CHAF1A, SLC45A3, CEP78, STMN1, IGSF6, NFIA, GYPC, NTHL1, TSPOAP1, KCNE5, MAD2L1, PRKCE, ZBTB16, CPXM1, NSD2, ICA1, SLC43A3, RPL9, INCENP, ZNF609, ADGRG6, PRSS21, MNDA, DDX11, LSP1, PRDX4, PCBD1, PGAM1, H2AZ1, SNX5, SELPLG, NCAPD2, PRSS2, MGLL, SFXN3, YBX3, RPS11, CD37, PRELID1, UROD, CD69, FOSB, HBG1, CST7, SSB, HOXA9, HSPB1, MYLK, SEC61A1, PDIA4, E2F2, PPFIBP1, JARID2, CD2, UNC93B1, GPSM2, NBL1, IFI44L, HYAL3, MT-CO3, ALCAM, CTBP2, BRCA2, IFI27L2, RFC2, SKA2, TUBB, CYSLTR1, CEP135, RAC3, PRXL2C, MLLT3, CSF1R, TRIM47, CDC25C, MAST4, GATAD1, ARHGAP11A, GATA2, IGF2BP2, LPP, MYB, UBR4, DHRS9, AHSP, H3C7, CFH, TYROBP, STRADB, ARPC1B, GGH, MS4A4A, DCTPP1, POLR2L, PSMC3, DEPTOR, IRF7, HLA-DPB1, MZT1, KIF2C, CALU, UQCRC1, TFRC, H2AC13, ADISSP, ZMAT1, GPC2, GATA1, ANK1, CENPH, HLX, MRC2, DBN1, SNU13, SLC25A37, H2AC17, HMGCR, INPP4B, IGFBP2, HDGF, DNAJC9, HSP90B1, ST8SIA6, CST3, PLD4, HLA-E, WDR18, SEMA4D, COMTD1, CYSTM1, ZNF33B, NAPRT, AVP, BDP1, MINDY2, TCF7, CD79A, EGR1, NMT2, NOTCH1, OXA1L, HLA-DPA1, DHFR, CDKN1C, FLT3, PPIF, AKR1C3, STARD9, VASP, CD24, DACH1, MCM3, DSCC1, CLSPN, IL6R, ZWINT, FUT4, TSC22D1, ARHGAP22, MRTO4, ERLIN1, EZH2, RAB31, LYZ, GNAI1, RHOC, RBM47, NENF, RAB13, RAG2, TRIM38, HELLS, CAMKK2, CENPU, LPIN1, CIITA, NRGN, EDEM3, IFTAP, CCT2, RABGAP1, SNRPG, UTRN, ZNF467, HOPX, CCNB1, NOP56, DDOST, YEATS4, PLEC, RACGAP1, BOLA3, CHCHD2, TIFAB, FCER1G, CLEC7A, SLC25A5, MTHFD2, MRPL37, MEF2A, FRY, TMEM65, CCDC18, CLEC2B, MARCKSL1, ATP2B1, CSF2RB, LRBA, RPS16, SNRPB, TAL1, LDB1, LDHA, AFF1, CEBPD, LIG1, C1QTNF4, HMGXB4, RIF1, STIL, CPAP, E2F1, GLIPR1, SMIM14, KIT, EIF5B, ANLN, RASD1, WDR43, BOP1, SMIM10, NDUFB9, RUNX3, TLCD4, CNN2, RPS6, ESAM, PRR11, PRDX1, RPS6KA3, USP1, KRT18, MYL4, TGFBR2, TSPAN2, COX8A, CPA3, S100A10, NDUFS6, FOS, IL3RA, KCNH2, PSTPIP2, NKAIN2, PLIN3, SLC2A6, AHR, NFKBIZ, IKZF2, DEK, HOXA10, RPL29, OSBPL3, DST, ATP5F1B, FSCN1, PIP5K1B, TNIK, HOXA7, XPOT, CKB, SCPEP1, CCT7, TUBA1A, RAB29, IL5RA, EIF4EBP1, GRINA, PAX5, SUPT16H, PHB1, KLF4, CIB2, IFITM1, NUF2, TMEM273, EMP3, HDAC9, GPT2, NAGA, PSMG1, DYNLL1, HEMGN, CIP2A, YBX1, CCNF, SPI1, MYCN, MAGED2, RTKN2, ACSM3, ARL2, NUCKS1, MICOS10, SVOPL, ZNF385A, AHCY, GBP4, SLC25A39, RAP1GAP2, LY86, NCOA4, RNASE2, TNRC18, FBL, COTL1, CCDC85B, TRIM8, S100A4, EMP1, S100A9, CD33, H4C8, MT2A, NOLC1, ADA2, DTD1, RABL6, HMMR, RPL36, MEX3B, ANXA1, NDUFB2, CMBL, TCEAL4, IL1B, UBE2S, RPS17, ISOC2, MT-ND4L, INSIG1, ZBTB8A, RUVBL2, DUSP6, GADD45A, CSF3R, SLFN13, TLR2, DLGAP5, PRKAR2B, GATA3, CORO1C, CASP3, TENT5C, HMGCS1, ITPR2, MRPS15, SYTL4, CEP152, EMILIN2, ANPEP, CD109, COL5A1, FCHSD2, TPX2, MX1, HBG2, IFRD2, MVD, KIF23, MYO1F, IL17RA, NAP1L1, PTPN14, EIF5A, LIMS1, HBA2, NIBAN3, MED13L, SOX4, TAF15, MAN1A1, GNG11, CNN3, CD38, CD22, ADAM28, GYPA, PLTP, CEBPE, NDRG1, GRB10, ANKRD27, EIF1AX, EMCN, MYC, B4GALT5, HDLBP, BUB3, AP2S1, NEGR1, LYST, CLC, RHCE, HAGH, GPAT3, LMNB1, C12orf75, HLA-DQB1, CDCA2, CTSG, HMG20B, TASL, DIPK1B, ASF1B, MS4A7, CFD, GINS2, TESC, H2BC18, PRAM1, SLC75A1, RPL37A, CCR7, NFE2L3, TEX30, KPNA2, AURKB, PLD1, PLPPR3, ANKRD9, TOMM40, GALNT6, MYADM, IMPA2, FBXO7, LCN6, FBXO43, ATP10A, FADS2, SMARCA4, ADAM8, MSRB3, TIMM13, ANGPT1, TNFRSF18, RHEX, PRTN3, PSMA7, PGM2L1, RHAG, PRF1, HBQ1, ATP5MC1, MAPKAPK2, SLC38A10, TACC3, SH2D1A, PTBP1, RGL4, PDLIM1, SPOCK2, MT-ND3, H1-3, HJURP, OPTN, PABPC1, RMI2, TFEC, SH3KBP1, BLVRB, YARS1, UQCC2, RPL22L1, SH3BP5, CCDC81, CAVIN1, SMARCA2, CLMB, KLF6, VSTM1, HOXA3, H2AJ, TTK, TALDO1, CRIP1, NEIL3, MAN2A2, NIN, COL6A2, STAT1, MCRIP2, RPN2, RGS10, RAB3D, UBA1, AUP1, NDC80, CSTA, SPTBN2, MCM7, BUB1, FKBP14, MS4A6A, ERG, HIP1, LDLR, CTSW, GTSE1, CTCF, FAM111A, UQCRQ, SYNCRIP, DBF4, COBLL1, TPSAB1, CTSZ, RHOU, MYH10, ABHD14A, ALG3, LAPTM4B, MEIS1, CCND3, FNDC3B, ALAS2, ZNF521, DSG2, FANCG, HMGB1, LYN, NOP58, NIBAN1, MLC1, DUT, PRC1, NLRP1, TIMP3, KIF22, MMRN1, MGME1, ALOX5AP, FKBP4, MRPL33, MCM10, IGFBP7, DKC1, HLA-DQA1, MYCT1, RPL5, ADGRG1, CENPF, HOXB2, H4C3, ANXA5, ISYNA1, S100A11, MRPL23, CENPN, HBM, GOLGB1, LDLRAD4, SERPINB10, P4HB, ITGB2, PNP, HLA-DOA, SH2D3C, PHGDH, RUFY3, MRPL4, CDC42BPA, FABP5, TEC, PTPRC, BSG, EXD3, ANXA2, NUCLEOLIN, ID2, CALCRL, MT-CYB, POLR2E, CSGALNACT1, SAMSN1, PLEK, MTDH, PCNA, TTC27, SRPRB, CACNB4, NDUFS5, PHACTR1, REC8, TNFSF13B, PFKP, PDZD8, CD72, KIF15, CHCHD10, SLCO3A1, MAP1A, SYNE3, RPS6KA4, MTURN, ZFP36L1, CYTL1, TM7SF2, FAM117A, BAHCC1, CHPT1, TMEM106C, TZMP1, KIF11, TRIM58, NLN, TUFM, MFNG, TK1, RIPOR2, DAB2, ALYREF, ANGPT2, CCT5, CDC45, EEF1B2, CALM2, H1-2, HVCN1, SIL1, UBE2C, CYGB, MSH6, SKAP1, MGST1, SFMBT2, TAOK3, RPS20, PKMYT1, SSRP1, LCP2, SELENOW, CD164, EMB, CD79B, CDCA8, LRMDA, TOP1MT, KCNK6, FARSA, H2AC11, IRAK3, MECOM, HPGDS, BTG2, S100A6, JUN, APOC1, TM7SF3, KIF18A, MT-CO1, RRBP1, FAM43A, SERPINE2, RETN, HMGN2, INTS6, ARHGDIA, LEF1, PROM1, AK2, DMTN, POLD3, HMGA1, PCLAF, EBNA1BP2, HLA-DMB, CPEB4, RIN3, SORBS3, RGS18, SIVA1, B3GNT2, BCL2, PTGER4, HPGD, PLAC8, TXN, BLVRA, IER2, ZFP36L2, CDK1, TUBA1C, ARHGAP11B, PTTG1, SEC11C, TSC22D3, HSPA1A, KDM6B, NFE2, MDH2, AFF3, KPNB1, CFAP68, FGD5, IL27RA, CHST12, FAM20B, COQ8A, NRXN2, SURF4, TOX, DCXR, GSE1, SPC24, C1QBP, RPL8, ELK3, SAMHD1, RPL6, APAF1, GAS7, HTR1F, NCAPH, ZNF593, ASRGL1, H3C3, KIAA0930, NUCB2, CCDC88A, SERPING1, CDKN3, H2AC20, TARBP1, IMPDH2, MND1, CLDN10, CORO7, LDOC1, IFITM3, CENPE, HMBS, CDC6, CKAP2, IRF9, CMTM8, MCL1, JAM3, PPIB, HOXB3, PIF1, PDCD5, MANF, ANK3, JUNB, SELENBP1, DPYSL3, ERN1, WDR76, ALDH2, CFAP210, LTC4S, STOM, NUDC, HP1BP3, NPW, GYPB, CCDC50, CD3D, H4C15, PAK1, NFKB1, MANSC1, ESYT1, FANCD2, TMED9, ZMYND8, SNRPD1, CALR, BRIP1, SRGN, TTLL12, IQGAP2, FECH, XAF1, MSMO1, GOLGA8N, SSBP4, CIT, TFR2, ARPP21, HERPUD1, TGFBRAP1, DHX9, NPM1, KIF20B, ORC6, RPL31, SPN, LRRC59, ANAPC11, STT3A, HAL, PDIA3, CCNG2, PRDX2, ASL, RNF24, MT-ND6, HERC5, TPP1, TPCN1, TMEM163, SFXN4, TAGLN2, DEPDC1, NPM3, CXCR4, HBB, TTN, FANCI, BEX3, IRF8, F2R, PLAGL1, DDX21, INO80C, FAM107B, TXNDC17, MGST3, CKAP5, H2AC6, HYOU1, GBP2, DCAF7, SORL1, CKAP2L, LAT, CDK2AP2, GIMAP1, CDCA5, DNMT1, CD63, TCF7L2, DENND10, TCF4, LRRC75A, CENPM, FLNA, CCDC34, MZB1, HLF, GSN, PLXNC1, IPO5, UGT3A2, SLC2A1, DEPDC1B, POU2AF1, GIMAP7, UGGT1, DAPK1, PRMT1, KIFC1, CNTRL, TTF2, SDF2L1, SYNGR1, PLEKHA5, C21orf58, H1-10, DTWD2, PMAIP1, CLNK, ETS1, ITGAL, MATK, SND1, CKS2, CDCA3, SERINC5, H2BC15, IFITM2, ARL4C, CCDC141, RPL7, CAT, EPSTI1, IRAG2, KIF20A, EHD2, ATAD2, ADGRG5, PTPRE, CCDC14, HDC, LCK, EIF4G1, RRM2, CAPN2, GALNT1, ARL4A, CITED4, ENO1, OBSL1, DIAPH3, RPL21, SLC27A5, RPL38, GPR174, FBXW7, CDC20, KLF1, FHL3, RAB27B, TIMP1, HSPD1, PSRC1, ACTB, AGTRAP, IL18, PEBP1, ATAD5, NDUFAF2, MFSD1, RASGRP4, PDE6G, TRIM24, IGLL1, PHF19, CCDC69, RNASE3, FADS3, CD34, HBD, FDFT1, RPL35, FBXO5, TXNIP, SPNS2, FTH1, CCDC167, DDB2, MT-ND1, UBE2T, AURKA, XRCC2, LMNA, WEE1, MYDGF, IDI1, NME3, HBA1, TMEM205, EEF2, CD9, VAT1, ICAM4, RPL23, GCSH, NT5DC2, H2BC9, RNASE6, CCR2, MAPK12, NME4, VKORC1, EPB42, TNFAIP2, TIE1, HBZ, MT-CO2, FAM111B, EGFL7, H2AC8, UNG, EIF3L, EIF3A, FYB1, COX5A, ATP5MC3, MRPL52, PRDX3, NPM2, CHEK1, RAD51AP1, MEF2D, BAZ1B, SLC43A2, HMGA2, DDX39A, NASP, IRF2BP2, KBTBD11, DSN1, TIMELESS, BMP2K, UMODL1, HNRNPAB, TRIB2, PPM1F, RHOH, QSOX1, SUCLG2, STAT5A, ARID3A, DLC1, CLEC9A, LTB, EIF4B, LPCAT2, AAK1, CENPV, CNRIP1, CDK5RAP2, H3C8, SLC27A2, RAD21, SMC1A, CREG1, POU2F2, NT5M, CYCS, JAML, NPDC1, SPINK2, PSMB5, HSPG2, FXYD6, SATB1, PROCR, RPA3, DIAPH2, VAMP5, RUNX2, RPL4, HSPA5, SEMA3C, LYAR, PA2G4, PRKCD, LTBP1, MRPL12, CMSS1, TFPI, HLA-DQA2, SIGLEC10, TPI1, H2AX, PIM1, HSPA8, FTL, H2AC4, SPNS3, SNRPE, H2BC3, SCN9A, HNRNPLL, LBR, H2AC12, SHCBP1, RFLNB, RFC4, SLC35D2, CHST13, HOMER3, CRIP2, CENPA, NAA80, CEBPA, PPIH, FCGRT, USP53, ACTN1, LILRB2, CTSD, MS4A3, ABHD14B, CRHBP, RPL39L, ITGA2B, TROAP, SPIB, STXBP2, NAA38, CD96, CDK4, TMPO, MAP3K1, H2AC21, FGL2, MRPS26, NRIP1, SLIRP, SLC26A2, FUOM, RPL23A, CS, RAN, ATP8B4, H4C9, SPTA1, RPSA, CIMAP1B, ANTKMT, FCER1A, XPO1, MT-ATP6, MXD3, NFIX, SOCS2, PDIA6, BARD1, ZFP36, PBX1, NAALADL1, GPR183, CRYGD, ARL6IP1, TUBA1B, IFIT1B, TSPO2, STING1, NUSAP1, RDX, E2F8, GADD45GIP1, STOML2, NICOL1, PYGL, SUCNR1, GAPDH, RPN1, PCYT2, HLA-DRB1, SESN3, CCNA2, TMEM200A, CAST, CD4, CLEC2D, EXOSC7, FIGNL1, RFC3, SPC25, MT-ND4, GRAP2, CYC1, NPR3, ESCO2, POLQ, DUSP1, PLCG2, CENPW, RPL27A, BEX2, PLK2, ATP1B1, MRPL41, RAB44, ANKRD36C, STAB1, GCSAML, EMID1, UBASH3B, MTARC1, APLP2, GNG2, SMC2, SAE1, VDAC1, CANX, ICAM3, SAC3D1, YDJC, ITGA6, RAPGEF2, HCST, HLTF, LDHB, VIM, EBF1, CALN1, H2AC15, MS4A2, DGKA, HMGB2, BLNK, CD55, SPTBN1, MS4A1, CD180, NHP2, HDAC7, UGCG, FKBP2, PFN1, BRI3BP, NOP16, RAMP1, ZEB2, CKS1B, MELK, RANBP1, HSPA9, ARID5B, CD3E, ACAT1, SKA3, POLD2, IRF1, SYNGR2, PRSS57, TYMS, SMC4, H1-4, PTMS, CPNE2, FXN, ATP2A3, SFPQ, MPEG1, GUSB, RUNX1, AHNAK, ITGB3BP, TYMP, NCAPG2, SRM, RUVBL1, CDCA4, KNSTRN, MIS18BP1, TET2, FDPS, MXI1, NCAPD3, SERPINB1, ANP32E, CEP70, HMGB3, DHCR7, KIF17, ASPM, FES, FOSL2, MCM4, MTSS1, CYTH4, VPREB1, KCNK17, CASP8AP2, FAH, NAIP, SPDL1, TTC7A, SUZ12, H1-0, MFAP2, CLEC12A, H4C5, MARCKS, TESPA1, PPP1R14A, PTPN7, CEP55, TOMM5, HSP90AB1, PPM1K, ZYX, NEK2, CDKN2D, KIF14, PPP1R15A, CARMIL1, GPI, ISG15, PPA1, CLDN15, JCHAIN, TNFAIP8, HSP90AA1, OTULINL, MBOAT7, NME1, CDK6, H2AC14, CYBB, CD52, ZCCHC7, RPL27, TNFSF10, STXBP5, GPATCH4, H1-1, PARP8, LACTB, SMC3, RAB11FIP1, ITM2A, CTNNA1, CITED2, NFIL3, RBPMS, PTPN6, TRIM14, FAM178B, MIF, TOP2A, SLC2A5, PHPT1, LGALS1, SPNS1, LRPPRC, MRPS34, PIK3AP1, MMP28, MT-ND2, RPS2, TSPAN4, CD7, YIF1B, MRPL3, CLEC11A, CD302, TNFRSF4, TMEM147, CHID1, PKM, SGO1, FKBP11, PAG1, SLA, CYBA, HIRIP3, NCF1, HLA-DRB5, PPT1, LSM4, H4C4, MEST, BLM, LRP10, SLC39A3, HMGN5, KIF4A, IFI6, UBE2F, H1-5, TRH, SLC35E3, HSH2D, MPO, GMPR, CPVL, TRAP1, XRCC6, CASP6, ELANE, CENPX, TENT5A, TTLL7, DDIT4, ATP1A1, SERPINB8, CD82, KNL1, MICOS13, DNMT3B, STK17B, TST, MKI67, PABPC4, CTNNBL1, CLIP2, MDK, SERBP1, NIT2, EPX, CD84, KMT5A, KDM5B, CARHSP1, VPREB3, EVA1B, FUT7, TUBB6, CD36, PROK2, BST2, MMS22L, NDUFAF8, RAB32, GNAQ, GRN, GCHFR, CAVIN2, IDS, LITAF, PARVB, ACOT11, DNTT, TNNI2, BUB1B, RPL10A, SPAG5, DLK1, RPL13A, GGCT, SEC24D, RAG1, COX17, ACY3, ITGA4, LMO2, KLF2, PHACTR2, LAMTOR1, ZNF66, IMP4, HOXA5, PLK1, LMO4, SQLE, PSAP, FAM162A, GSTP1, RRM1, RGCC, FADS1, ATP6V0A2, H3C10, LGMN, ID3, STK17A, GMNN, ABCB10, NT5C3A, PREX2, HNRNPA2B1, HRH2, FEN1, NCAPG, MINPP1, SGO2, MYBL2, BACE2, EEF1E1, COL24A1, CEBPB, RASGEF1B, RBM38, CDT1, ODC1, H2AC19, GOLGA4, HGF, GLUL, CLEC5A, CAMK1D, H3C2, JPT1, MIMS2, PGK1, ALDH1A1, NKG7, FOXM1, HNRNPU, GSPT1, AKAP12, IL7R, MASTL, H2AC16, NHERF2, BANK1, GNL3, AZU1, UHRF1, CLUH, TUBB4B, TLE3, SELENON, PDE7A, SNCA, BRCA1, IDH3A, CSRP1, ABLIM1, PLIN2, ADAM15, MAFG, MLEC, DNPH1, CREB3L2, METTL26, SAT1, GPR146, CENPK, HSPE1, PCNT, ACAT2, RASSF4, SLC40A1, H2BC13, PXK, DENND6B, BIRC5, RAB7B, TPPP3, TUBA4A, TMED3, CCNB2

Column: mmc4.xlsx-Table_S3B-Table_S3B_List_of_taqman_probes_by_alphabetical_order
Caption: SCF and 15 soluble ligands corresponding to growth/differentiation factors and pro- or anti-inflammatory cytokines (**Table S3**)  Table S3. List of (A) soluble ligands and (B) Taqman probes used in this study, related to Figures 4 and S3
Genes (47): NOTCH2, EOMES, ZBTB16, RUNX2, GAPDH, CSF1R, MYC, BACH2, NFIL3, IL2RB, PAX5, BCL11A, MPO, TOX, GFI1B, GATA2, LEF1, ID3, EBF1, CCR9, MEF2C, GFI1, KIT, ELANE, RAG1, IKZF1, ID2, CSF2RA, RORC, FBXW7, RAG2, DTX1, LIN28B, FOXO1, IL7R, MEIS1, FLT3, TAL1, HPRT1, NOTCH3, AHR, IL3RA, NOTCH1, CEBPB, CCR7, BCL6, SPI1

Column: mmc5.xlsx-Table_S4B_DEGs_Flt3L-Table_S4B_related_to_Figure_5D_Transcriptional_response_of_HSCs_or_CD117hi-int-lo_LMDPs_to_short-term_stimulation_with_Flt3L_P1-9_638_DEGs
Caption: compendium of 972 DEGs among which 638 Flt3L- and 544 TPO-responsive genes were identified (**Table S4**)  Table S4. Transcriptional response of 4 HSPC subsets to short-term stimulation with Flt3L or TPO, related to Figure 5(A) Flowchart summarizing the filtration and clustering strategies used for extraction of population- and condition-specific gene signatures. (B) Distribution of 638 DEGs across 9 clusters in Flt3L-treated HSPCs (P1-9; fold-change ≥1.5; adjusted F-value ≤0.005); population-specific gene set enrichments are highlighted in gray. (C) List of GO and GSEA categories enriched in Flt3-treated versus untreated HSPCs (adjusted p values are indicated). (D) Distribution of 544 DEGs across 4 clusters in TPO-treated HSPCs (Q1-5; fold-change ≥1.5; adjusted F-value ≤0.005); population-specific gene set enrichments are highlighted in gray. (E) List of GO and GSEA categories enriched in in TPO-treated versus untreated HSPCs (adjusted p values are indicated)
Genes (613): RAB3D, PBXIP1, TTC7A, EVL, PCCB, PSMB6, HVCN1, BIRC5, AP2A2, SNRPD1, UNG, ZDHHC4, VCAN, PTPN7, UBE2T, IL11RA, SPSB1, GNA12, FGR, SCARB1, TMEM131L, EIF5A, STMN3, MYC, SNRNP25, TARBP1, DDX21, GPR171, IFI44L, PPP1R9B, TMIGD2, TGM5, NAGK, CASP4, XBP1, NELFB, SH2D3C, MRPL20, MCMBP, SPINT2, DOK3, IFITM3, EGFL7, GMFG, ARGLU1, H1-0, SELL, PCNA, IRF2BP2, LILRA2, SLC27A2, MAN2A1, TIMM8B, IGLL1, MRPL17, TMEM119, SMAGP, TMT1A, CDKN3, SLC35H1, CNR2, XRCC5, CCNB2, EIF5B, DHFR, MCM4, FABP5, SH3KBP1, AFF1, MS4A3, YPEL3, CAMK1D, PRR3, ITGB2, LGALS1, RGS14, ETS2, CD79A, DDAH2, NRARP, SEMA4D, TPT1, EVI2B, H4C5, GNG11, NOP53, PPM1M, ASPM, OSBPL3, INKA1, PABPC4, NME1, KIF2C, BAALC, NYNRIN, CALHM2, ABI1, LSG1, FNBP1, DBN1, H1-10, FMNL1, ETS1, IRF8, JAML, TIA1, H3C2, HMMR, GLIPR1, TRABD, ZNF207, MZB1, CLEC4A, GOLGB1, PKM, TUBB4B, HSPH1, TBCD, RERE, ARHGAP30, USP36, PRKDC, CYTIP, FEN1, MIF, LY6E, TOP1MT, TRPV2, HIBCH, TLE5, ACY3, EIF4G1, ZWINT, RGS1, SH3TC1, MPO, BMF, GGA1, MMP28, BOD1L1, CD99, LDLRAD2, PPP5C, DCAF13, CD200, CENPW, ACP5, DNMT3B, CD96, ATP5MF, CORO1A, SNAP29, SH2D1A, H4C3, CABIN1, GSN, PCLAF, MTCH2, PDE6G, IKBKB, COTL1, PDGFC, ARRB2, CD9, YPEL5, HGF, IKZF2, NDUFAF4, HNRNPAB, AHSA1, SENP7, MRPL36, TNFRSF25, RNASEH2C, TSPAN32, TOX, SLC43A3, LTV1, PSMD2, PPM1G, TEX30, TFAM, AHCY, CD44, CLIP2, SOCS2, PDCD4, ZFP36L2, HSP90AA1, ANXA2, FCER1G, COX8A, PRKD2, SLC2A5, HOPX, PRSS57, RASSF1, NOP58, ITGB5, AHNAK, NOG, ST3GAL1, CD74, LCK, CHRND, JCHAIN, SLC43A2, RFC3, STARD9, MYL12A, LTB, TNFSF4, GLIPR2, CLSPN, TK1, RSRP1, TRH, SMURF2, RABAC1, HPCAL1, ARMCX1, HMGN2, PLXNB2, PTP4A3, CBX5, STIP1, GIMAP2, ORAI3, BASP1, SSBP2, ARRDC2, DNASE1L3, ITGAL, DYNC2LI1, P2RX1, CD34, P2RY2, GLYATL2, MDK, ARMH1, UBE2C, RPA3, RARRES2, RTN3, SHANK3, SKA2, SMARCB1, DNTT, LACC1, ATP8A1, CD79B, FXYD6, NHERF1, TENT5A, RUNX1, NUCLEOLIN, CLK1, MYH7B, FLT3, TCF4, H2AC14, ANKRD28, GIMAP6, SYK, CEBPA, ULK1, ARF6, PLK1, PEBP1, MANBA, NCR2, CENPE, HLA-DQA1, SLC43A1, SYTL1, LZTFL1, ABI3, C1QTNF4, MED13L, C12orf75, CLEC11A, HSP90AB1, CD164, COL24A1, RCSD1, B4GALT6, KIF20B, RASSF2, IFNGR1, ATP5MC1, SPTAN1, RAB32, SPINK2, RBM5, PLVAP, CIITA, NOTCH3, TARP, CPSF2, BAHCC1, SEMA3C, SERPINF1, RFC4, CD3D, HLA-DMA, PSMB5, TOP2A, CAT, TMEM59, SERTAD2, H2AZ1, ATP10A, CCNA2, CTSG, SERPING1, HLA-A, SAT2, CDK1, TASP1, TKT, TTC39C, NREP, LGMN, CYFIP2, B3GALNT1, PTTG1, TMEM94, ANXA6, NEGR1, CLDND1, CCR7, HSPD1, ADPRM, PLP2, UNC5B, PGAM1, HELLS, CTNNA1, DDX18, UMODL1, LMO2, ELN, SCARF1, ATG13, FKBP4, TZMP1, PDE7A, VPS26A, MTURN, NIBAN3, GNG2, TMEM220, CD46, NFE2, CYGB, SIVA1, PRR11, WASF2, SPC25, HMGB2, TRIB2, TMEM273, MSI2, MAN1C1, UCK1, EFHC1, NPHP3, CFD, RANBP1, MEF2C, SERPINB1, PTPRE, FKBP3, FGD3, DDIT4, HCST, GFI1B, CYCS, ABHD6, PLA2G15, NFKBIA, KCNAB2, ZMYM3, HLA-DQB1, ZNF626, SATB1, COQ8A, FAM78A, MARCKSL1, SMC2, H1-3, DAPK1, ADGRG1, PTPMT1, LYZ, ESF1, MRPL51, MPZL2, NUSAP1, CDC45, TMEM167A, CPA3, HLA-DRB1, UBAP2, ERMP1, TIMP1, IFFO2, TPP1, LAMTOR2, MKI67, PPIF, EBF1, PRPF40A, MTHFD2, MARK2, EFTUD2, STRA6, TMEM38B, PTPRA, HSD17B11, PCGF5, PXDN, SNTB1, HLA-E, CCNB1, STAT2, IFITM1, ABCD2, GIMAP8, PHGDH, CENPK, RGS16, ARHGAP27, STAT5B, GIMAP1, CISD1, RAN, MAP1A, CYTL1, KIAA1586, FHL1, HES1, RPL22L1, RPS6KA1, POLE3, NRIP1, CLK4, PSME2, VDAC1, HLA-DRA, RAD51AP1, ZMIZ1, NOP56, BTG2, CASP10, STIL, KPNA2, PARP6, HLA-DPB1, EVI2A, TUBA1B, LIMS2, ANKRD26, PPARA, ZNF383, CNIH1, PPM1L, IGBP1, MYO1G, PRTN3, MN1, C11orf21, ATP9A, SERINC3, ZCCHC7, PSMD14, DCK, SCML1, CAMLG, ZEB2, MYLK, KDELR1, DDX39A, TPX2, SGO2, GIMAP7, F11R, GINS4, NPR3, WAS, YBX1, SRSF5, SDK2, ARHGAP4, PGPEP1, BRCA2, SORL1, H3C4, HLA-C, EBNA1BP2, RUNX3, LAT2, SUCNR1, HLA-DRB3, EMB, FLI1, ITGAE, GALNT2, ACTN1, CD37, HHEX, NR1H3, CD22, RCBTB2, LSM5, DUSP3, VASH1, DIPK1B, FAAH, CD300LF, GADD45A, NUCKS1, POLR2E, CYTH4, HSPA8, SELPLG, FLNB, MOCS2, DMTN, PIGX, RANGAP1, TRAF5, EIF2S1, HEMGN, GAB2, ARL4C, PLCB2, BLVRA, RNF130, ISCU, CPVL, TMSB4X, CMTM7, UTP11, RNF113A, CCT7, FAM162A, GLRX, SLC35D2, IL16, H2BC12, EMP1, FAM107B, CYP1B1, CD52, GNAI1, SMIM24, ZC3H13, GRINA, SSB, SRGN, HSPE1, MAGEF1, HNRNPA2B1, PAN3, RAB13, MMP2, VPREB1, RFXANK, STYXL2, IRF7, AKAP17A, LGALS3BP, WSB1, PROM1, REG4, HNRNPM, ARL6IP5, FAM216A, RSU1, ZDHHC2, TYROBP, CSF3R, MCM7, EIF2AK1, PRSS2, HNRNPR, ABCA1, CENPF, UBA7, S100A6, TRO, MGST1, GYPC, DTX1, SLIRP, LST1, LAPTM5, TXNIP, HLA-DPA1, GALNT7, GSTP1, LPIN1, LPAR6, TPI1, CD300A, IL1B, TNFSF13B, TRAP1, STING1, PRDX1, AKR1C3, MYO7B

Column: mmc5.xlsx-Table_S4D_DEGs_TPO-Table_S4D_related_to_Figure_5E_Transcriptional_response_of_HSCs_or_CD117hi-int-lo_LMDPs_to_short-term_stimulation_with_TPO_Q1-4_544_DEGs
Genes (530): IL1B, C11orf21, YDJC, REXO2, MRPL27, MICOS10, CCT7, IGLL1, ADAM28, HSP90AA1, CLUH, FOXRED2, RFC3, RAD51AP1, POLR2I, MCM7, MEF2D, SH2D3C, TUBA1C, NAA50, TRIM4, BCCIP, HSPD1, TRH, UTP11, HEMGN, IPO5, CDC6, BRCA2, NOG, PCLAF, EIF1AD, EBNA1BP2, LILRA2, TMEM97, SCARB1, POLR2F, BDH2, CCDC18, SENP7, NOL7, BTG1, UBE2M, PCNA, EGR1, PAN3, DENND6B, POLR2H, CTSG, HSD17B11, ABCE1, XPO5, ARL2, TEX30, DCAF13, CDC25B, DIPK1B, POP5, CTNNBIP1, POLR2E, ACIN1, DNAJA1, SVBP, SORL1, MLXIP, LAPTM4B, MTURN, MAP1A, TYROBP, UNG, GSS, H2AX, CCNA2, PDGFC, CD48, NUCLEOLIN, CLSPN, SAMD9L, CIP2A, GRPEL1, PROM1, COL24A1, FAM162A, ATG2B, PHB1, IRF1, CBX5, PDCD4, SELL, SF3A3, PRELID1, TUBG1, H1-0, FAM117A, SLIRP, TUBB6, GLIPR1, SAT1, SLC43A2, NUDC, ARF6, RANBP1, EEF1AKMT4, CAD, ITGAL, FCHSD2, UBE2T, CLK1, PEBP1, FAM228B, MTIF2, DHX30, POLD4, TK1, EIF5A, C16orf54, HLA-A, PSMD1, GINS4, PSMD14, MTREX, CYTH4, COPG1, H1-10, BAALC, CTSC, PELI2, TOMM22, BIRC5, MRPL51, ZNF383, GOLGB1, COA4, TSC22D1, NME1, HEBP1, U2SURP, HCFC1, ZNF680, ACSS1, GNL2, SNRPD1, PTRH2, C12orf76, LRIG2, TMEM147, UCHL3, PRDX4, HIGD1A, HPGDS, PPIB, AURKB, PHGDH, SPNS2, MCMBP, TIMCC, GINS2, PRDX3, CYCS, STK17A, CBX6, RAB37, HPCAL1, SNRPF, AHNAK, ATP5MC1, CTDSP2, COX14, NT5DC2, EEF2, WSB1, YPEL3, ATG13, CENPE, NDUFA11, SMAD7, PADI4, MYSM1, DDAH2, PAICS, NIP7, BIVM, TMEM119, SMAD4, IGBP1, TNRC6B, ARHGAP11A, PFAS, TMEM68, BOLA3, CD44, HLA-DOA, PLAC8, LAPTM5, IKBKB, RAB13, ZER1, CCS, MTHFD2, ATP5MF, CD96, NCAPH, CYP1B1, H6PD, SRSF5, PRAM1, ATP10A, LDHA, CCNG1, FKBP4, SARS1, CCT3, ARHGAP45, WASF2, TUBA1B, NME4, RPL26L1, GCSH, LRRC59, GSPT1, TNFSF4, FAM43A, CCNG2, PPP1CA, CLIP1, NOP56, TTC7A, EVI2B, BTG2, PHF5A, PSME2, ARRDC2, TXNDC17, GNG2, SERINC1, NCOA3, NDRG1, ARHGAP27, MPHOSPH6, PCED1A, MED13L, TIMELESS, NUMA1, ZBTB8A, MRPS25, PGPEP1, FYTTD1, MCM4, RHPN1, RFC2, ATP5MC3, TUBB4B, DTL, SPOUT1, ZNG1E, DST, CAMLG, SRM, GAMT, NUP155, NREP, COX17, NCOA2, STARD9, ATXN3, PUM3, HOPX, POLE3, TRAP1, SOD2, RNF149, DDX21, IPO4, STIP1, DNTT, SLC29A1, CDCA5, SELENOW, GNAI1, CCT2, PSME3, PES1, CDCA7, CD34, RESF1, ANKRD26, TRA2B, DRAM2, PKM, TRIB3, SLC5A6, ITGB1BP1, UQCR11, FLT3, RRM1, EIF3J, TOMM5, MTCH2, ORAI3, BMF, FKBP3, PDCD5, MBP, GMNN, CISH, SLFN13, PTEN, BAHCC1, FLNB, BRCA1, MYBL2, PTPRD, LAS1L, TRIP13, SUOX, MRPS34, TNFAIP2, SLC7A5, TCP1, MTHFD1L, WBP1L, BLVRA, PGAM1, DKC1, CD46, MCM2, KIT, POLE2, TCF19, POP7, POLA2, PTPMT1, PRDX1, KIF20B, SUN2, PBXIP1, KNL1, CENPF, H2AZ1, TIMM10, CDKN3, ATP9A, ORC1, PSMC3, BRIX1, HSPA8, DAD1, MKI67, H2AC14, RAN, PIM1, TMEM245, PHF3, HSPE1, HSP90B1, HLA-DMA, PAK1IP1, SERPINF1, SYTL1, ZWINT, NSUN5, PLEKHA2, PSAP, ALDH18A1, ARRB2, IRAG2, HLA-B, ITM2A, ORMDL1, MRPL17, HLA-E, GLRX2, GPATCH4, YBX1, UBXN1, TOMM40, CTSS, CLK4, NHP2, BDP1, ITM2C, C1QBP, LSM6, MYO1G, ZNF480, PSMA7, TSPAN32, TNPO3, PLIN3, SARAF, SMC4, ADCK2, CFLAR, MRPL20, MCM10, NAT10, NDUFB7, RPAP2, LYL1, NOLC1, MDFIC, CBX1, OGT, RIN3, TZMP1, TFDP1, C1QTNF4, BLNK, RAPGEF1, KCNN4, MIF, FOXM1, ASPM, NOP53, KPNA2, NOL12, CMSS1, TIMM23, HLA-DPB1, SMARCB1, SPINK2, APH1B, SLC39A14, KCNJ15, RPL22L1, P2RX4, CLEC2B, SYNCRIP, ATAD2, MPO, NDUFS8, ZBTB20, FABP5, CSK, SELENOO, VPREB1, P2RX1, IRF5, DUSP6, TUBA4A, SLC2A5, NSUN6, UBA7, RASA3, ACY3, POLR3K, SIGMAR1, ASB8, SLC1A5, CCDC14, CLIP2, KIF14, PA2G4, MLEC, UCHL1, NKTR, C10orf105, MAST2, MCM5, GNG11, HSPH1, HCST, CKS1B, PNO1, CCNB2, MTHFD1, PRKCB, BLM, RREB1, ACOT7, PPM1G, NUP93, HNRNPAB, GYPC, CD37, DOK3, ZFP36L1, PI4KA, G3BP1, RCSD1, BTG3, BOP1, FHIP2A, MRPS7, MAPKAPK3, H4C3, TPP1, THAP4, EXOC7, HHEX, MRPL19, RPS6KC1, MSH6, GORAB, SSB, URB2, KDM5B, H1-3, FARSB, ZMYM3, NDUFAF4, SLC44A2, FLI1, TXNIP, TRAPPC2L, SDK2, EIF5B, MCM8, EIF2B3, PTTG1, SKA3, RNFT1, CTNNA1, RRM2, CYTL1, FNBP1, MAP3K8, TPI1, HENMT1, SMC2, HELLS, EIF4EBP1, FEN1, SCD, NAA15, DCTPP1, PPM1M, CIRSR, AK2, NOP16

Column: mmc3.xlsx-Table_S2B_DEGs-Table_S2B_related_to_Figure_3G_Gene_expression_profile_of_HSCs_and_CD117hi-int-lo_LMDPs_isolated_from_the_BM_of_NSG_mice_at_week-3_after_grafting_P1-14_207_DEGs
Caption: filtration and clustering strategies used for extraction of population-specific gene signatures are presented in **Table S2**  Table S2. Gene expression profiling of 4 HSPC subsets isolated from mice at week 3 after grafting, related to Figure 3(A) Flowchart summarizing the filtration and clustering strategies used for extraction of population-specific gene signatures. (B) Distribution of 207 differentially expressed genes (DEGs) across 14 clusters (C1-14; fold-change ≥1.5; adjusted F-value ≤0.005); population-specific gene set enrichments are highlighted in gray. (C) List of GO and GSEA categories enriched in clusters P1-14 (adjusted p values are indicated)
Genes (197): BPTF, H1-4, RAB32, CRHBP, CPVL, MYH10, IRF7, LAIR1, HEMGN, DNTT, CALN1, HOPX, MLLT3, CNTRL, SOCS2, CSPP1, GCSH, OAF, GFI1B, H4C3, CKB, POLG2, DIP2B, PIK3AP1, KLHL24, PSAP, CASP4, HLA-DRB4, DLK1, ANKMY2, H1-10, ANKRD26, PRDX1, BAZ1A, IFI44, SUCNR1, CLSPN, AFF1, HLTF, CLK2, PIGP, SH2D1A, RNF26, TCEAL4, TMEM33, PARP14, NPM3, H2BC12, CDC20, ASH1L, H4C5, TPR, TCF7L2, PLXNC1, LCK, RAPGEF2, ZNF195, STK38L, ENTREP3, FAM234A, MDK, TTLL12, IRF1, BDP1, MPO, MAPK12, CZIB, HIP1, MAN1A1, RERE, SPOCK2, DCK, CASP8AP2, HSD17B4, H3C2, MIS18BP1, DHCR24, RBM12B, GNB4, GNG11, BAHCC1, FCGRT, MAP3K1, CRAMP1, SLC38A2, SCAF11, ANKRD12, SRGN, CD109, CFH, TSC22D1, HLA-DPB1, HSPB1, DIPK1B, NIN, CD79A, MECOM, HELLS, EEF1AKMT1, WDR74, INO80D, IGFBP7, CALR, HLF, LGALS3BP, TOMM40L, PAG1, PRTN3, SPINK2, TBC1D2B, LST1, CD4, BOD1, ALDH1A1, ADGRG1, FGD5, CPA3, RAG1, SMC4, DAP, ZNF282, FAM111B, CCDC47, SRRM1, DAPK1, UQCRFS1, SATB1, ZNF91, MEIS1, PRAM1, NET1, MEX3C, REXO5, LTB, HCST, CD53, MMP28, CSF3R, NRIP1, GLRX, PRSS2, PXN, MFSD1, ATAD5, CLCN7, CD52, MAP1A, TAL1, TUBB4B, ARHGAP25, H2AC8, S100A6, KLHL6, CAVIN1, OAS3, AMPD3, JCHAIN, CD99, GCC2, NPR3, PDPR, IFT38, STAG1, UHRF1, COTL1, PUM3, MYCN, ST8SIA6, TTN, DDX46, PPIF, HLA-E, IFI44L, CERS2, NYNRIN, RNASE2, PRG2, CDK6, CENPF, CTSG, CD2AP, CYTL1, CYTH4, LAPTM4B, BAALC, CCNG2, PDE4D, TEP1, CTDSPL, BOD1L1, CHD3, PLEKHA5, VPREB1, MAST4, IGLL1, BRCA2, EBNA1BP2

Column: mmc8.xlsx-Table_S7A_Slingshot_clusters-Table_S7A_related_to_Figure_6_lineage-specific_pseudotime_Slingshot_clusters_P1-6
Caption: Lineage reconstruction revealed 1 MLP1- (T1) and 4 MLP2-based (T2-5) differentiation trajectories (Figure S6A; **Table S7**)  Table S7. Single-cell transcriptional mapping of 5 lympho-myeloid differentiation trajectories, related to Figures 6, S6, and S7(A) Lineage-specific pseudotime Slingshot clusters (P1-6); (B) List of the top 30 GO and GSEA categories enriched in Lineage-specific Slingshot clusters (adjusted p values are indicated)
Genes (323): HOXA7, ST8SIA6, HMGA2, TUBA4A, FGD5, NBL1, JAML, LRBA, DAPK1, RABGAP1, CD33, NRIP1, LAMTOR1, FAM117A, KCNK17, CNN3, S100A11, ANGPT1, HLA-DQA1, MYCN, CAST, MBOAT7, LYN, ADAM28, SLA, NFKBIZ, SLC39A3, TXNIP, STAB1, DUSP6, HPGDS, MMRN1, ITGAL, H1-0, TCF7L2, PPP1R15A, SORBS3, HOXA9, JCHAIN, OBSL1, PIM1, TYROBP, TRIM8, PROCR, GPR146, TNFAIP2, GIMAP1, MECOM, VAMP5, GCSAML, AKR1C3, LTC4S, SMARCA2, MCL1, SKAP1, HTR1F, STAT5A, PLEKHA5, SPOCK2, EVA1B, TRIM24, CLEC9A, GALNT6, SLC2A5, HSPB1, GCHFR, CHST13, NFE2L3, CLDN15, CD37, PHACTR1, HLA-DMB, IQGAP2, TSC22D3, ALDH1A1, ARHGAP22, LDOC1, PPFIBP1, CPNE2, KRT18, FAM43A, ALDH2, NPR3, CFH, CTNNA1, NFIA, BLVRA, FHL3, CFAP68, CTSD, ADGRG6, ANXA5, NME3, HLA-DOA, F2R, BEX3, MLLT3, CAVIN2, MEST, ZNF33B, ADA2, LIMS1, CAMK1D, RAB13, MYCT1, PHACTR2, RHOC, JAM3, ZBTB8A, NAALADL1, CD79A, JUNB, CD34, CALCRL, HCST, CPXM1, NFE2, RFLNB, TIE1, GRINA, PBX1, CYTH4, TIMP3, KLF2, POU2F2, IDS, YBX3, IGF2BP2, MFAP2, PLAGL1, BTG2, ESAM, HOPX, DST, HLF, CTSZ, PRSS2, ZNF467, OSBPL3, DACH1, XAF1, ITM2A, CREG1, MMP28, CD109, S100A6, HOXA10, TCEAL4, PROM1, ITGA6, ZFP36, HOXA3, NT5C3A, GATA2, ABHD14B, FADS1, PPM1F, CST3, TAGLN2, TAOK3, SYTL4, RDX, IL18, MTSS1, LRMDA, SERPING1, SUCLG2, RHOH, TSC22D1, ZYX, TMEM200A, MX1, SH3BP5, SSBP4, HLA-DQA2, NLRP1, IFI6, CD4, CEBPB, MAPK12, TNFSF10, HOXA5, NKG7, NKAIN2, OPTN, CKB, ADGRG1, TFEC, CAVIN1, DSG2, TNRC18, MANSC1, PLCG2, HEMGN, CMBL, LCP2, AVP, USP53, MEIS1, PTPRC, GNAI1, ACOT11, HDAC7, SIL1, ZMYND8, FCGRT, DNPH1, ICA1, FSCN1, TNFRSF4, PREX2, GNG11, GPAT3, HLA-DQB1, EGR1, ZMAT1, RAPGEF2, CYTL1, IFTAP, RAB27B, FXN, PRAM1, LPIN1, HLX, TMEM65, HSPA1A, TMEM273, FXYD6, TMEM163, ADAM8, PSAP, BNIP3L, PCBD1, SCN9A, SPTBN1, DUSP1, IL1B, MAST4, LILRB2, CD164, KIT, CALN1, IER2, IFITM1, TESPA1, CRHBP, JUN, MDK, RBPMS, STARD9, OXA1L, CRYGD, CLNK, SMIM10, MYH10, IL27RA, CTBP2, CD7, ARL4A, RAB31, LPP, COBLL1, GIMAP7, GBP4, ERG, COL5A1, ELK3, IFITM3, PTPN7, TFPI, KLF6, EHD2, HOXB3, GSN, RIN3, RRBP1, PDE6G, FOSB, ARID5B, RGS10, HOXB2, EMCN, TMEM205, MSRB3, PTPN6, ATP8B4, TMED3, SOCS2, TIMP1, TGFBRAP1, CSF3R, IFI44L, ATP1B1, MGST1, HLA-DRB5, SERPINE2, ABLIM1, ACY3, NFIL3, LMO2, LAPTM4B, NPDC1, MAGED2, SAT1, NPM2, STING1, SVOPL, TARBP1, UROD, FOS, CD82, CNN2, AFF1, GATAD1, DIPK1B, VASP, SLC35D2, ANK3, INPP4B, PTMS, BEX2, CSRP1, CD63
